Gene lists read by software from the paper's tables and supplementary files (Rummagene). Names were converted to human gene symbols, whatever the organism studied; row order is not kept.

Genes (11): CD86, CKB, EVI2B, GNA11, GPR65, HDAC11, MS4A6A, RAP1GAP, RGS18, TMEM8B, TNFSF13B
Column: OncolRes-32-50851-s005.xlsx-Table_S5-Unnamed_1

Genes (34): BTLA, CD160, CD200, CD200R1, CD244, CD27, CD274, CD28, CD40, CD40LG, CD44, CD48, CD70, CD80, CD86, CTLA4, HAVCR2, ICOS, IDO1, IDO2, LAG3, LAIR1, LGALS9, PDCD1, PDCD1LG2, TIGIT, TMIGD2, TNFRSF18, TNFRSF8, TNFRSF9, TNFSF14, TNFSF4, TNFSF9, VTCN1
Column: OncolRes-32-50851-s007.xlsx-Table_S7-Unnamed_1

Paper: PMC11497181
